Paper: PMC7265481
Source: Rummagene, which extracts columns of genes from supplementary tables. Genes are given as human symbols even where the study used another organism, and not in the table's order.

Column: 41467_2020_16337_MOESM9_ESM.xlsx-Fig_1a_e-Unnamed_2
Genes (6): CD81, TFRC, CD5L, LGALS3, CD63, CD9

Column: 41467_2020_16337_MOESM9_ESM.xlsx-Fig_3a_b_d-Unnamed_2
Genes (11): ACTA2, IL10, TLR7, CXCL12, FGF8, TLR4, IL6, IRF6, CCL2, ICAM1, TLR9

Column: 41467_2020_16337_MOESM9_ESM.xlsx-Fig_3a_b_d-Unnamed_13
Genes (10): CXCL12, TLR9, CCL2, ACTA2, TLR7, IL10, FGF8, ICAM1, IL6, TLR4

Column: 41467_2020_16337_MOESM6_ESM.xlsx-Table_1-Unnamed_3
Caption: and healthy donors, as this single technology purifies EVs and removes abundant soluble plasma proteins**2**  Supplementary Data 2
Genes (531): C8A, YWHAB, PDE5A, F8, RAB27B, ITIH4, ERP44, USP14, APOM, PRDX1, CAPZB, ICAM2, EEF1A1, RPS27A, ANXA3, APOA5, LTBP1, GPRC5C, ABI1, THBS1, APOE, LGALS3BP, SYTL4, ANXA11, FHL1, MANF, ITLN2, SELENOP, LAMC1, RAB1B, GNB1, YWHAG, F13B, OLFM4, S100A8, BTK, P4HB, CCT8, GSTP1, ITGAL, ARHGDIA, MYL12B, SNAP23, SLC4A1, HPR, RAB10, ITGB3, AKR7A2, EPB41, COL1A2, CFL1, VAPA, CCT4, APMAP, PSMA7, YWHAZ, H4C1, SEPTIN6, ENO1, VCL, CANX, GSTO1, PACSIN2, PRDX3, SELP, S100A4, ECM1, HLA-B, RAB5C, FCGR3A, ITGA2, COLEC11, VDAC3, EEF1G, PPIF, RAB8B, ORM2, PON1, BID, PTPN6, GP1BA, TKT, NEXN, LPA, COMP, PECAM1, STIM1, CLEC1B, APOA4, ACTN1, ANXA2, CFI, GDI2, ITIH3, RTN4, SLC44A2, HPCAL1, TPM1, EPS15L1, PRKCSH, GSN, H2BC12, TPM4, C4BPB, TUBB4B, TUBB, TXNDC5, FLOT1, SERPINB1, SLC2A3, ACTN4, CLTC, CAVIN2, SPARC, LRG1, DPYSL2, RAB6B, TREML1, FABP5, PDIA6, PKM, VNN1, SLC1A5, FGL1, PTPRC, STX11, CRIP2, ARPC3, ITGA6, ANO6, GPI, PFN1, TPI1, ARRB1, TMEM40, SVEP1, CD109, SERPINA10, RALB, LY6G6F, MYL9, FLG2, CALR, SH3BGRL, FLNA, SPTB, ANXA7, MAPRE2, APOC2, ACTR1A, ANXA6, ALAD, MDH2, ARHGAP1, CA1, COL6A3, PROS1, PFKP, CAP1, FCN1, PPBP, STX7, PSMA6, LYN, GNA13, CYCS, F13A1, HYOU1, HPSE, GP9, SLC44A1, PSMA4, LGALSL, ARHGAP18, RAP1GAP2, TUBA4A, MBL2, MYH9, ERP29, CA2, CCT3, PODXL, CAVIN1, TTYH3, SSBP1, C1QBP, TMED10, PDIA4, AFM, ARPC4, PLP2, PLTP, SERPIND1, GGT1, ILK, PLA2G7, PGRMC1, PGK1, TBXAS1, CD5L, CALD1, NID1, SEPTIN5, ARPC2, VWF, FCN3, PLEK, LBP, CAPZA2, GNAI2, LRRFIP2, IDH2, ANGPTL6, CD82, ITGAV, MUC5B, DMTN, GP1BB, PF4, SAA4, SRC, PGM1, CCT2, ITGB1, EIF5A, CLIC1, CNN2, EHD3, EHD1, RELN, RAP2B, DBNL, PSTPIP2, RGS10, HSPD1, APCS, PPIB, C7, PGAM1, CDC37, F2, TSPAN9, G6PD, SLC29A1, HLA-DRB1, COL6A2, DYNLL1, VCP, DNM1L, TFRC, ADIPOQ, SERPING1, DIAPH1, VTN, SERPINC1, TALDO1, HRNR, PRKAR1A, GDI1, CORO1B, HSD17B4, PKHD1L1, PPIA, CSRP1, TMOD3, RHOC, BASP1, RAB8A, MLEC, MAPRE1, INF2, RASA3, SPN, S100A7, CD151, UBASH3B, CYBB, PF4V1, CFH, C1R, ACTR3, A1BG, LRP1, APOH, ATP5F1A, TLN1, TNC, H2AC4, S100A9, CD59, ITIH1, ATP5F1B, MTPN, HEG1, PNP, CYFIP1, YWHAH, PIGR, SULT1A4, PGD, COTL1, CPN2, PRG4, CD36, CCS, SLC2A1, TSPAN14, PSME1, CCL5, ANPEP, FCER1G, BIN2, GNAQ, REEP5, HBA1, CCT6A, HSP90AB1, STXBP2, KNG1, C5, CD47, RHOG, EPB42, ITGB2, CTTN, TXN, OIT3, APOC4, ENDOD1, ANXA5, PRDX5, CLU, GNG11, GANAB, SOD2, C6, AZGP1, VCAN, CLIC4, ARPC1B, SH3BGRL3, F11R, RSU1, ALOX12, CD226, ARL6IP5, APOC1, HLA-A, GPX1, GP5, AHSG, PZP, PSMB1, GRB2, ACTR2, PSMA3, FBLN1, DCTN2, APOD, CMTM5, PCBP1, S100A6, CD81, COL1A1, GAPDH, APOF, SEPTIN11, PEAR1, CAPN1, ICAM1, C1QC, ESAM, CAPZA1, HLA-DRA, SPTA1, KIF2A, PDCD10, APOC3, GNB4, CD99, TUBA8, TYMP, C4B, YWHAE, IDH1, ECE1, CFB, HBB, CAMP, ECH1, HBD, TAGLN2, GNAZ, GNAS, WDR1, RAB11B, IQGAP2, GSR, THBS4, PLXDC2, CAT, CORO1A, BCAP31, WDR44, FCGBP, SEPTIN7, PDIA3, RDX, ENO2, ITIH2, SERPINE1, ARHGDIB, RAB7A, MMRN1, SOD1, SSC5D, CCT5, NAP1L1, PRDX2, CPN1, LDHA, HSP90B1, F5, AMBP, CD9, TBCA, BSG, CD44, JAM3, SAA1, UBA1, PDCD6, FERMT3, ANXA1, PARK7, EZR, LDLR, CALM1, IFITM3, PTX3, HSPA1B, HPX, HK1, TUBA1A, LCP1, C1S, C4A, M6PR, FN1, HINT2, TWF2, TRPC6, SERPINA3, ST13, PTPRJ, CORO1C, TTN, MASP2, SUSD1, TSPAN33, LIMS1, COX5A, KIF5B, PRDX6, SAA2, EEF1D, LDHB, PCMT1, HRG, EMILIN1, ARPC5, FCN2, TSPAN15, SAR1A, AGT, PCYOX1, ADAM10, ZYX, MYLK, CD34, COLEC10, MARCKSL1, ITGA2B, PDLIM7, TXNL1, ATP2A3, HSPB1, AQP1, ANXA4, CD55, VASP, C9, PARVB, ITGAM, PTGS1, SRGN, APP, PIP4K2A, MASP1, CAPNS1, SERPINF2, STK24, PDLIM1, DCD, ATP1A1, TGFB1, ALDOA, B2M, P2RX1, COL6A1, UNC13D, APOL1, C4BPA, HSPA5, ARF3, CDC42, CFHR4, ANK1, FLOT2, MSN, MDH1, LASP1, GC, GP6, TUBB1, SKAP2, MARCKS, FYB1, CFP, NHERF1, STOM

Column: 41467_2020_16337_MOESM6_ESM.xlsx-Table_2-Unnamed_3
Caption: and healthy donors, as this single technology purifies EVs and removes abundant soluble plasma proteins**2**  Supplementary Data 2
Genes (33): FLG2, CYBB, SLC1A5, AZGP1, MARCKSL1, SLC29A1, CFHR4, ECM1, SAA2, APMAP, PLTP, ANXA1, FCGR3A, GGT1, CFI, ITIH3, GPRC5C, LRG1, VNN1, H2BC12, FGL1, LRP1, RHOG, ITGAL, CRIP2, OLFM4, HLA-DRB1, SERPINA10, PTX3, SPN, TTN, ICAM1, ITGAM

Column: 41467_2020_16337_MOESM6_ESM.xlsx-Table_3-Unnamed_3
Caption: and healthy donors, as this single technology purifies EVs and removes abundant soluble plasma proteins**2**  Supplementary Data 2
Genes (206): ACTR1A, DNM1L, DCTN2, EPS15L1, PGM1, SERPINE1, PDCD6, TSPAN14, PNP, NID1, HPCAL1, PKHD1L1, GNAS, MDH1, EMILIN1, CD34, RAP1GAP2, CNN2, SH3BGRL, PIP4K2A, CCT6A, CCS, RAB11B, PRKCSH, CALD1, EEF1G, TBXAS1, CCT3, HK1, ARRB1, TMEM40, RAB6B, PFKP, LGALSL, ALOX12, TUBA8, CCT4, ECE1, NEXN, NAP1L1, MYLK, HSD17B4, G6PD, TSPAN33, UBA1, IQGAP2, GSR, CCT5, M6PR, VDAC3, ATP5F1A, PPIF, HPSE, MANF, PTGS1, GP6, PPIB, ALAD, HSP90AB1, DPYSL2, KIF2A, ENO2, SRC, ERP29, TMED10, LY6G6F, PEAR1, ANXA7, SSBP1, CD55, MUC5B, PRKAR1A, CCT2, ATP2A3, PSMA3, RGS10, IDH1, MAPRE1, ERP44, FYB1, ARHGAP1, ARHGAP18, SEPTIN5, UBASH3B, C1QBP, MDH2, TRPC6, TMOD3, VAPA, PSMA7, SPARC, CD109, PGD, BID, KIF5B, TWF2, TKT, CORO1B, LRRFIP2, ARPC2, PARK7, LASP1, PACSIN2, GNA13, DYNLL1, CAVIN1, IDH2, CAPNS1, HINT2, SOD2, CYCS, ANXA4, PCBP1, SAR1A, PCMT1, DMTN, CAPN1, PTPN6, SULT1A4, GPI, DBNL, PDLIM1, MAPRE2, INF2, GSTP1, P2RX1, GANAB, COX5A, HLA-A, HSPD1, UNC13D, EHD3, SERPINB1, CTTN, TXNL1, ANXA5, PDE5A, NHERF1, PDLIM7, TYMP, USP14, ICAM2, ARL6IP5, ACTN4, MLEC, TBCA, RAB1B, HYOU1, ARPC4, ENDOD1, PSMB1, CAPZA2, CCL5, TSPAN15, SUSD1, GNAZ, STX11, ANXA3, ITGAV, GDI1, PGRMC1, FHL1, FLOT1, GRB2, PRDX3, GPX1, COL1A2, LDHA, CORO1C, SYTL4, CLEC1B, BIN2, PDIA4, SKAP2, ESAM, PSMA4, TTYH3, PRDX5, TREML1, WDR44, ECH1, APP, TXNDC5, RASA3, TALDO1, ITLN2, PLXDC2, SEPTIN6, PDCD10, RAB8A, PSMA6, PSTPIP2, REEP5, PGAM1, COTL1, STXBP2, RAB8B, PDIA6, STK24, STIM1, BCAP31, AKR7A2, CCT8, CDC37, ANXA6, JAM3

Column: 41467_2020_16337_MOESM6_ESM.xlsx-Table_4-Unnamed_3
Caption: and healthy donors, as this single technology purifies EVs and removes abundant soluble plasma proteins**2**  Supplementary Data 2
Genes (10): GAPDH, VCL, ITGB1, ITGB3, ITGA2B, CFL1, YWHAZ, TLN1, TPM4, PFN1
